Gene lists read by software from the paper's tables and supplementary files (Rummagene). Names were converted to human gene symbols, whatever the organism studied; row order is not kept.

Genes (19): KLK3 RET TEC FSHB ITGA11 GDF15 NEFL ADM LRRN1 CEACAM16 APOF EGFR PRAP1 PON3 MXRA8 TCL1B EDA2R WFDC2 DPP4
Column: 41467_2025_67510_MOESM1_ESM.pdf-19-PL_TL-VL_HDL

Genes (14): CKB PIGR GSN HAVCR1 TNFRSF10B IGFBP4 UMOD INSL3 CDCP1 HGF ITGAV ITGA11 ADGRG2 AREG
Column: 41467_2025_67510_MOESM1_ESM.pdf-20-WFDC2

Genes (371): CYB5R2 GAST C1QA TNFRSF8 CHCHD10 FAP CLEC3B ACVRL1 PLA2G2A SIGLEC1 CD300E CXCL11 GM2A SMPD1 REN PSG1 TNFSF14 MSR1 CD74 DTNB GDF15 LGALS4 IDUA TNFRSF11B CPXM1 CCL20 PLA2G15 TPP1 HSD11B1 LAYN LAMP3 IL2RA LTBP2 CXCL10 TNFRSF17 FCAR RBP7 SFRP1 RSPO1 IGFBP3 IL10 ACTA2 LRRN1 SPINK1 C9 CD300A FABP3 CHI3L1 INHBB PILRA PSAP CEACAM8 AHCY PGF ADGRG1 TNFRSF10B DPP10 LILRB4 CTSS CAPG HIP1R GIPC2 OGN CCL17 ADAMTS4 ITIH3 DDAH1 NRP1 DUT CHCHD6 VWF ACOT13 CD274 ADAMTSL2 GLRX5 PROK1 IL19 REG3A TREM2 CNDP1 FASLG MMP3 POLR2F CST7 BST2 ORM1 METAP1D ENPP5 PILRB SDC1 CTSB SUSD2 PGLYRP1 TIMP3 FSTL3 KLK4 WNT9A TNFRSF1B LGALS9 MPO SLITRK1 NRP2 TNFSF13B IL1RN SPINK2 FKBP5 TNFSF13 ELN CXCL9 SNRPB2 IL33R TNFRSF12A CD27 CKB COL4A1 NOS3 CEACAM1 SLAMF7 BGN CILP SHISA5 WFDC2 ADGRF5 ATRAID LRG1 VEGFA GUF1 PALM2AKAP2 ST6GAL1 NPDC1 MRC1 ITGAV BSG HS6ST2 RET TIMP1 SCARB2 SSC4D SEL1L LMNB2 IFI30 ADAMTS8 TRIAP1 ANGPTL1 SLAMF8 IL17C MMP9 ELOA VWA1 COL6A3 COLEC12 TGFB1 CREG1 NPPB SEPTIN3 MAD1L1 CKAP4 LTBR TGFA TFF3 CTSD ENPP6 CLEC4D AMIGO2 CNTN1 LRRC25 DSC2 IGF2R IGFBP1 HGF SEPTIN8 CCL7 ADIPOQ PRG2 REG1B CNTN5 MZB1 CLSTN2 BPIFB1 NFU1 CSTB LAMA4 VCAM1 CTSL SCARF1 GDNF ITGA11 IL4R IL1B GFRA1 KRT19 SF3B3 CXCL13 HPGDS IFNL1 B2M ADM SPON2 CD83 MECR EGLN1 PI3 DTX3 ULBP2 CHGA NUCB2 TNFSF11 TNC TXNDC15 RNF149 SPP1 NHLRC3 NPTX2 AGER RSPO3 SIAE IGFBP7 ADAM12 TNFRSF10A MEP1B MATN3 AIFM1 PTN CDHR5 YAP1 CD302 PLXDC1 NEFL ANGPTL4 MSMB CD276 MTIF3 CLEC6A KRT18 GPR15LG VSIG4 CEACAM6 ANGPT2 C7 TIMP4 CD34 OCLN FBLN2 GGT1 CSF1 HAVCR2 CD163 IL6 LCN2 LAP3 NECTIN2 IGFBPL1 EPHA2 NT5C1A CDCP1 CXCL1 ITGBL1 RELT CXCL8 ASGR1 NECTIN4 ESM1 PVR IL1R1 TNFRSF14 FABP5 DBI CRIP2 NID1 SIGLEC5 LAIR1 ASGR2 CA12 CEACAM5 ENPP7 OSCAR NOS1 GPKOW NUDT16 EDA2R FGF21 IL10RB CCL18 IL22 GFAP TFF2 CD80 ALDH3A1 FSTL1 TMSB10 LGMN WIF1 MMP7 MMP8 FXN CD300LF SRPX PIGR CALCA FCRLB IGFBP4 COL18A1 CEACAM16 CCL21 GHR IL18BP IL15 MMP12 NPC2 NOTCH3 STC1 MMP1 FGFBP2 TFPI2 COX5B CXCL17 MSLN TNFRSF1A VNN2 MYL11 ICAM1 WFIKKN1 ADA2 DLK1 IL17RB NBL1 VSIG2 CRIM1 MTUS1 REG4 OLR1 FGL1 DMD TNFRSF6B SELENOP HAVCR1 SPINK4 VEGFB CLEC5A OSMR CD79B CTSZ GRPEL1 PLAUR TIMD4 SPON1 ATOX1 CRTAC1 SPINT1 OSM PLAU IGFBP2 TNFRSF9 ACE2 AREG LY96 TNFRSF4 CXCL16 IGSF3 REG1A FABP1 EGFR EFEMP1 LMOD1 RBFOX3 SH3BP1 CD14 PPBP CST3 THBS2 PRSS8
Column: 41467_2025_67510_MOESM6_ESM.xlsx-Sheet1-Unnamed_2; 41467_2025_67510_MOESM12_ESM.xlsx-Figure_5b-Baseline-death

Genes (575): SIGLEC8 SHISA5 GGT1 SPINK4 TNFRSF11A SCARF2 VCAM1 ICAM5 ITGBL1 ACTA2 CSF1 CHGB SDC1 SMPD1 SPON2 CILP CD59 NRP1 LGALS1 PRTG CDH2 ANGPTL1 HPGDS CXCL11 FGA LILRB2 CTSO CPM FGF21 CEACAM6 CD14 LMOD1 PKD2 COLEC12 BCAM CSF1R LDLR PRG2 LCN15 RBP5 CDH1 RNF149 ALDH5A1 CD4 MYL11 TNFRSF6B INHBB CLEC5A ADM THY1 QSOX1 SERPINF2 COL6A3 SRPX VCAN MSTN FCGR2A NRCAM MYBPC1 VEGFA ADGRE2 CRELD1 CCL17 SMOC2 CD48 CD274 FCAR LCAT TGFB1 PIGR SORT1 APOM BST2 TNFRSF1B SELE FABP2 IFNGR1 TTR KRT19 CST7 PILRB GPR15LG LRIG1 DPP10 C1QA SEMA6C FGFR2 SIGLEC10 CCL11 NCR3LG1 EPHA2 ACVRL1 GCHFR QPCT SEPTIN8 IFNGR2 EFEMP1 CD27 CCL28 MILR1 CHAD CLEC7A CA6 CNTN1 APLP1 TCN2 NT5C1A LAIR1 CFD CTHRC1 CHCHD10 ACP5 PRSS22 VSIG4 CKB CD80 IL22 IGFBP1 CD163 CSRP3 ADGRE1 ACE2 GALNT5 HEPH PIK3IP1 WIF1 CLSTN2 EPO SIAE NT5E HAVCR2 LTA4H CSTB TNFRSF9 PKD1 TNFRSF19 TNFRSF13B SLAMF7 ANGPT2 DSC2 CCL4 CRTAM PDZK1 KRT8 DDAH1 FLT1 ALCAM GSN MRC1 CLEC11A HYOU1 AKR1B10 GDNF SEPTIN3 GPRC5C CCL14 GM2A ASGR1 S100P RBP2 SIRPB1 CGREF1 GIPC2 IL6 DLL1 FSTL3 SULT2A1 HSPB6 SIGLEC1 CD300LF PRCP IL6ST CEACAM1 NPPB GRP REG4 EFCAB14 ENPP7 ST6GAL1 MFAP4 CD83 SIGLEC5 TXNDC15 ICAM3 IL36R TNFRSF1A PDCD5 SPINT2 C9 ADA2 TNF BTN3A2 CCL23 MMP1 RSPO1 LRG1 PGF CLEC6A SORCS2 TFRC AOC3 SCGN RETN MANSC1 TGFBR2 SEMA3F REG3A MMP10 CD1C PYY FGF23 LIFR CALCB B2M THBS2 PRTN3 GIP CCL8 CCL20 SIGLEC7 LGALS9 CEACAM16 C1QTNF1 CHGA FGL1 MMP8 MMP7 OCLN CCL19 SF3B3 NECTIN4 IL18 REG1B CAPG CNTN5 LTBR CLEC14A ADAM8 EIF4EBP1 PILRA HRC TNFRSF14 IL1R1 MUC13 MSR1 IL1B GH1 LILRB1 DCBLD2 BNIP3L CD302 CDCP1 KLRB1 ADAM9 RIDA PALM2AKAP2 AGR2 CLEC4D BCL2L15 OSCAR CHRDL1 TPP1 RBFOX3 KIF1C HGF CCL18 SPINK1 YAP1 TNFRSF4 KLK11 CYTL1 CXADR SFTPA2 DDR1 ADAMTS4 MATN2 TNFSF13B CCL16 AMIGO2 CPXM2 LMNB2 MYOM2 ESM1 CCL22 AGXT UMOD TNFRSF10B IGFBP2 IGFBPL1 CELSR2 PENK MAMDC2 IL2RA CEACAM5 ITGA5 CRLF1 OSM AGRN BSG ACTN2 RBP7 GFRA1 PRAP1 PLAUR RAB6A CNDP1 EDA2R IL18R1 LILRA5 VEGFD VNN2 VSIG2 NBL1 CHCHD6 ALPP ASGR2 SCARB2 FOLR1 KIR2DL2 KRT18 EDAR CORO6 ATRAID COL18A1 PCDH17 ADAMTSL2 CD7 TFPI2 TGOLN2 ANG FBLN2 NME3 ANGPTL2 LAYN CD79B ENG ROBO1 EFHD1 REG1A CCL3 TFF1 ADGRG2 IFI30 IL32 ADGRD1 CD74 POF1B TREM2 CRIM1 EDN1 BCAN SEMA3G EDIL3 REN IL15 CTSB IMMT TGFBR1 GDF15 MAD1L1 CXCL17 B4GALT1 PTPRN2 LGMN EGFL7 IGDCC4 RELT ESAM HSPG2 BCAT1 GLA EGFR NID1 ENPP5 LRRC25 ADAM12 HAVCR1 SCRG1 CDH6 IGSF8 LGALS4 HGFAC ADAMTS8 TXNDC5 LRRN1 PLXNB2 CX3CL1 CCL21 STC1 GRPEL1 FABP3 PTGDS SPP1 EGLN1 PON2 FCRLB DMD CCL7 DTNB LY9 CDH3 LAMP3 NCR1 MYL3 SCGB3A2 BTN2A1 CKAP4 IL12B SCG2 RET HIP1R NECTIN2 IL4R CEACAM21 TNC CTSL NCAN CD93 CXCL10 VEGFB FSTL1 TIMP1 CXCL13 CHI3L1 C7 FABP4 BPIFB1 CXCL9 LILRB4 ELN MZB1 SLAMF1 XCL1 SEMA7A NFASC CTSS CD28 SEL1L PLAU GAS6 PGLYRP1 OSTN GALNT10 ADGRG1 OSMR WFDC2 NPC2 ENPP2 LTBP2 BMPER IGFBP7 WFDC12 ZBTB17 GUF1 FABP1 ICAM1 TFF2 CTSD IGSF3 LY96 TACSTD2 CCDC80 LAG3 PDCD1 TAFA5 PHLDB1 VAMP5 SLAMF8 MMP9 B3GNT7 ITIH3 CLEC3B ULBP2 GAST PLA2G2A GLO1 FAM3C ICAM2 IL19 ADAMTS1 IL1RN GRN HSDL2 SELENOP FCN1 PLA2G15 HEG1 MDK AREG FAS MLLT1 STC2 CEACAM8 PON3 JUN GUCA2A TNFRSF11B PTX3 LCN2 MARCO NOTCH3 SCPEP1 TIMP4 F12 ITGAV NPL TNFSF12 CST3 CFP EPHB4 GHR PI3 CXCL16 TNFRSF12A CD300E TNFSF13 APOA2 CCL15 MTUS1 CD300C MSMB KIT PSAP IL18BP IGFBP4 DPP7 IGFBP3 IL10RB SUSD5 CLGN CCN3 CLEC1A CGA MMP12 MSLN CANT1 NEFL CRIP2 ANGPTL4 PVR NPDC1 IL5RA MYBPC2 TNFRSF21 COL4A1 TGFA IL33R CRELD2 PDIA3 SFTPD COQ7 TFF3 IFNG OLR1 SPON1 COL5A1 CFC1 ANXA10 CTSZ TNFRSF10A MMP3 SPINT1 NHLRC3 INSR TNFRSF8 GGT5 ADGRE5 PRSS8 LY6D SCGB3A1 CTSC CD300A IL12RB1 IGF2R TALDO1
Column: 41467_2025_67510_MOESM6_ESM.xlsx-Sheet1-Unnamed_4; 41467_2025_67510_MOESM12_ESM.xlsx-Figure_5b-Cardiometabolic_disease-death

Genes (42): CTSL TNFRSF9 CCL3 CD80 SPON2 ITGA11 CD27 NPC2 SCGB3A1 ASGR1 CNDP1 CA12 PTH HGF ITGAV AREG WFDC2 CXCL13 GRP CD79B UMOD PSAP NEFL GUF1 PDCD1 TNFRSF13B STC1 LRIG1 GDF15 LTBP2 TNFRSF10A FCER2 PI3 RARRES2 IFI30 INHBB SHISA5 ADM ADAM12 EDN1 GM2A FGF23
Column: 41467_2025_67510_MOESM6_ESM.xlsx-Sheet1-Unnamed_8; 41467_2025_67510_MOESM12_ESM.xlsx-Figure_5b-Cancer-cardiometabolic_disease-death

Genes (45): GP2 PROK1 IL4R IGFBP4 LCAT TNFRSF9 LDLR AREG IL2RA FSHB EDN1 C1QA PLA2G15 DPP4 NPC2 ASS1 CDH3 RNASET2 ITGAV SDK2 ADGRG2 CLC KLK4 PLAUR NECTIN4 CDON TYRP1 CXCL14 CKB PAEP CD109 SPOCK1 EPHB4 CHRDL2 TSPAN1 IDO1 DLL1 KLK3 WFDC2 FSTL3 CHAD STC2 TFF3 GDF15 EFNA1
Column: 41467_2025_67510_MOESM8_ESM.xlsx-Sheet1-Unnamed_2

Genes (86): NPDC1 ADAMTS8 BPIFB1 CSTB CCL17 IL17RB IL22 CD80 VEGFB CHGA CDCP1 HPGDS PLAUR PLA2G15 TXNDC15 HIP1R CCL21 FASLG EGFR C9 PILRA KLK4 NEFL PRSS8 TNC SPINK4 IL17C LRRN1 NPTX2 CEACAM5 SDC1 VWA1 BSG SELENOP SHISA5 CD276 ALDH3A1 FGFBP2 TIMD4 LRG1 WFDC2 TNFRSF11B CD27 CLEC3B CEACAM6 NECTIN4 KRT19 LAIR1 CKB EFNA4 NPPB COL18A1 OSCAR CALCA RET FSTL1 IGFBP4 NRP2 SFRP1 CNTN5 IL1R1 SPON1 LTBP2 CRTAC1 MSMB IL6 TPP1 SLITRK1 CXCL1 HGF PLXDC1 C7 AGER RBFOX3 TNFSF13B OSMR GDF15 HS6ST2 CD300E SPINT1 MYL11 ITGAV GFAP CNDP1 HAVCR2 EDA2R
Column: 41467_2025_67510_MOESM8_ESM.xlsx-Sheet1-Unnamed_4

Genes (33): OMD HAVCR1 MXRA8 CD34 GDF15 CCDC80 PRAP1 PCSK9 F9 PCDH17 SLITRK1 STC2 MET PIGR CEACAM6 CRHBP PLXNB2 IL18 CEACAM5 SPINK4 GCG CKB AMBP ADA2 TNFRSF10B APOF GSN NTRK3 KITLG IGFBP2 CTSO MUC13 HGF
Column: 41467_2025_67510_MOESM8_ESM.xlsx-Sheet1-Unnamed_6

Genes (95): HPGDS EDA2R IL36R ADGRG2 ADM CTSB ICAM5 ANGPT2 IGFBP3 HAVCR1 SCGB3A1 FCRLB SPON1 LRRN1 NEFL MMP7 FBLN2 GALNT5 ESM1 OSTN GIPC2 CPM HGFAC GDF15 CFP TGOLN2 MMP9 GLA CPXM2 ANGPTL1 IL4R PYY KRT8 TNFRSF11B EGFR RETN SFTPD OSMR GLO1 LDLR HGF CEACAM5 CD48 MYL11 ITGBL1 LAYN LTBP2 KRT19 NRCAM NFASC CHCHD6 PRSS8 IL19 BCAN AREG NCAN REN CHAD ADGRE1 DPP10 LILRB2 TIMP4 KIT APOM FCGR2A MILR1 TNFRSF8 FGL1 ENPP2 RIDA CSRP3 MLLT1 SDC1 RAB6A CEACAM6 MMP10 NCR3LG1 C7 GIP BCAT1 TNFRSF12A CCL19 ACE2 CLSTN2 ADA2 DDR1 MMP12 SCG2 MYL3 TNFRSF10B PLXNB2 CDCP1 ITGAV TNC WFDC2
Column: 41467_2025_67510_MOESM8_ESM.xlsx-Sheet1-Unnamed_8

Genes (37): FGF23 FGFBP1 ACY1 C1QTNF1 CDH2 ERMAP PBLD PSAP GOLM2 ADAMTSL2 TOMM20 EGFL7 GUSB ADM TNFRSF9 IMMT CLSTN2 DPP4 CHCHD10 ITGA11 SERPIND1 EFNA4 REG4 FGF2 AREG TFPI2 DEFB116 ADGRG2 RTN4R VWA1 KLK3 THBS2 CD302 GLB1 ASGR1 CRELD1 TCL1B
Column: 41467_2025_67510_MOESM8_ESM.xlsx-Sheet1-Unnamed_10

Genes (48): VWF WFDC2 CXCL17 NEFL SIGLEC1 ICAM3 AGER CEACAM16 IL15 RET TSPAN1 NID1 TFPI2 LTBP2 SCGB3A1 LMNB2 NPC2 GDF15 SEZ6L2 CEACAM5 RBFOX3 AREG GP2 CCL14 REG3G CKB IL18BP POF1B DDR1 MDK MMP12 TFF3 IGFBP4 CXCL9 CD27 PKD1 CXCL8 CDCP1 ALPP IL22 LRRN1 SERPINF2 CXCL13 TNFRSF10B MSLN KRT19 PIGR CCL22
Column: 41467_2025_67510_MOESM8_ESM.xlsx-Sheet1-Unnamed_12

Genes (55): MMP7 CTSV NHLRC3 GSN AGR2 CCL15 PRCP MEP1B AREG CR2 GAST KLK7 NFASC BCAN PSAP CSF3R IL1RN MET CEACAM5 DCBLD2 ANGPT2 TNFRSF10B CHI3L1 INSL3 IGFBP4 NECTIN2 SLITRK1 IGDCC4 DDAH1 CHGA B2M TNFRSF10A REN EGFR CTSO PIGR HGF SOX9 QSOX1 SFTPA2 HPGDS FGFBP2 ITGBL1 LILRB4 HAVCR1 SLAMF8 RTN4R COL5A1 FGF23 WFDC2 GDF15 ASGR2 B3GNT7 POF1B BAIAP2
Column: 41467_2025_67510_MOESM8_ESM.xlsx-Sheet1-Unnamed_14

Genes (23): RNASET2 SPON2 CNDP1 UMOD SHISA5 GM2A EDN1 WFDC2 SCGB3A1 TNFRSF10A ASGR1 TNFRSF13B ITGA11 CTSL PTH ADM PDCD1 NEFL INHBB GDF15 STC1 ITGAV IFI30
Column: 41467_2025_67510_MOESM8_ESM.xlsx-Sheet1-Unnamed_16

Genes (806): SERPIND1 REN CSTB AKR7L HAVCR1 TFPI IFI30 HGF SLAMF6 TNXB ICAM4 ITGB7 MAN2B2 PIGR PTPRB APOA4 TNFRSF11A TNFRSF11B BPIFB2 IL15 ENPP2 GALNT3 CAPG AIFM1 KIT PLAT MYL3 SCARB2 NOTCH3 FGA ALDH3A1 IL12RB1 LY9 ANGPTL4 KLB CD200 LAMB1 CHCHD6 SEMA3F AREG DCXR OSM GGT1 TALDO1 TFF3 TNN FCRL5 ICAM5 LRCH4 AMY2B EGFL7 FAM3D ADAM8 IL16 IL10RB SEL1L SCPEP1 SELPLG SIGLEC7 SPINT2 EZR CFI FABP1 NHERF2 LPO APOM CRELD1 SHMT1 MPO NT5E PRDX3 SLAMF7 ERN1 FGF21 EEF1D LY96 TREM2 CCL7 KLK7 ANG CEACAM8 COL5A1 PSIP1 IL18R1 CD300LF CDH17 TLR1 TYRP1 CD300A ANGPT2 ADAMTS1 AMBP DYNLT1 GFRA1 CPM ANGPTL2 TP53I3 SPINK1 CRH CEACAM6 RTN4R CST7 DTNB CHI3L1 EPHA2 ENTR1 PTH1R UMOD IGSF9 ICAM1 VSIR SLIT2 XCL1 IL18BP FAS MDK MVK DSCAM SBSN CEP20 ACY3 VSTM2L CD83 LSP1 SULT2A1 KYNU HNRNPUL1 LRRN1 PREB KLRB1 LIFR PTPRK CEACAM5 FABP3 NUCB2 MUC13 RELT HDGFL2 KITLG LAIR1 FTCD MMP12 ACAN DPP7 YTHDF3 RET GPRC5C MMP9 CNTN5 ELOA MCFD2 EPO CCL3 OMG CTSO NMT1 RETN ERMAP SLAMF1 IL22 PLXDC2 CA5A SPON2 CD300C PON2 PTPRS HSPB6 IL15RA A1BG ENO3 CSF2RA CRHBP ASGR1 TIMP3 MEPE CPVL ACE2 CCN1 SEPTIN8 MYBPC2 TNFRSF10A ENPP7 MET DSG4 SIGLEC8 MAMDC4 MMP1 CLEC4D VNN2 SHBG SEMA7A CTSE APOC1 CD7 IL1R2 GM2A AKR1B10 GYPA KRT8 PCSK9 EFEMP1 ART3 LGMN CDH2 KCTD5 PTGR1 TNFRSF9 THOP1 ORM1 GUSB GCG TOMM20 CD274 TNFRSF1A DSG2 PIK3IP1 TYRO3 EPCAM VEGFC ULBP2 CD4 FGF23 CD48 ZHX2 SCARF1 CD80 C3 SIGLEC10 NRCAM SLC16A1 GFER LILRB1 ADA2 PPY PTGDS BPIFB1 WFDC2 BAIAP2 CD72 CXCL9 MAD1L1 SNRPB2 CHCHD10 IDUA PTGES2 MRC1 CD34 CEACAM20 ASS1 GIMAP8 IGFBP2 CLEC4A MASP1 OLFM4 TXNDC5 SMPD1 PTP4A3 CD22 ADGRD1 CCN2 B4GALT1 TNFSF13B IL33R LILRA2 CCL18 CRIP2 NTRK3 TCTN3 PALM2AKAP2 MFGE8 CD163 LEO1 BCL2L15 CD300LG IGSF3 TNFRSF6B CCL21 GPKOW PTK7 CLEC7A FURIN EDIL3 VWC2 ITGA11 NFASC CXCL17 NHLRC3 TNFRSF13B SCARA5 VSIG2 DHPS TCN2 RBKS ITGAV BPIFA2 TNFRSF10B CANT1 CES1 LRTM2 SGSH ENTPD5 CTSS ASGR2 NCS1 SORD IFNGR2 DDT ACAA1 TMSB10 TFF2 PLXNB2 LGALS4 TGFBR2 ERP44 SRP14 DCBLD2 F11R FCAR CD36 IGSF8 OXT AOC3 LAMP3 CDKN1A SPINK4 AMIGO2 MYL11 INHBC QDPR PCBD1 PON1 CD63 C1QTNF1 B3GNT7 KHK SIGLEC9 APOD PLA2G15 AGR3 APOA1 PGF SLITRK1 CD27 GRPEL1 PLA2G2A TGFA HEG1 GBP1 NCAN CCL5 GAL HAO1 MTUS1 WFDC1 ROBO1 COL3A1 ADGRG1 TNF ADH4 DSC2 ACTN2 CILP CA9 RRM2 CCL22 HSD11B1 FABP5 GLA NFATC3 PILRA POF1B CTSD VMO1 HEPH GAST SCG2 SUMF2 CPXM2 GPR37 FGFBP1 ADAM12 BTN2A1 CXCL6 CLEC3B LILRB4 LTBP3 CDH1 PRCP YAP1 CCN3 NID1 NPPB ADH1B SH2D1A DLL1 IL7R CWC15 GDF15 AFM HPGDS HSD17B14 IL2RA ALPP SOST LAYN AGXT KRT18 ADGRG2 SLMAP CXCL10 QSOX1 UPB1 FCAMR RBP5 SUOX CXCL16 HDDC2 MMP7 CDCP1 ADGRE1 ZNRD2 IL12B CTBS OSCAR BCAT1 PHYKPL CKAP4 COL18A1 CR1 GIP PILRB COCH LONP1 GSTA3 GUF1 SERPINE1 HSPA2 SORCS2 CD28 DPY30 TNFSF10 ADM CLEC6A CD302 DKK1 NEFL LETM1 IL6 ALDH5A1 CTSC LPCAT2 PLA2G1B FGFR2 ADGRF5 ELN PAG1 HHEX C7 CSF1R FASLG LGALS3 IGF2R DNM3 BST2 C1RL SORT1 CRISP2 NT5C1A SELP CA6 TFPI2 SMOC2 ESAM CBS ITGA2 EPS8L2 SIAE KRT19 PLTP IGFBP1 CES2 TNFRSF12A IL17C CD14 ADAMTS15 VAT1 CHAD EGFR DOLK COLEC12 BMPER TFF1 CREG1 CLSTN2 ODAM SLAMF8 ACY1 SIGLEC1 AGRN CFH CD79B ADAMTS8 IL19 SCLY VWA1 CCS DMP1 LECT2 GGT5 GPNMB WFIKKN2 PARP1 ANXA2 RARRES2 PGA4 TIMP1 PENK F9 CD74 ADIPOQ TMPRSS15 PON3 TDRKH CCL17 CRISP3 GDNF REG1A ANGPTL7 MME GOT1 RBP2 SFTPD ALDH1A1 SORBS1 PAMR1 NCR3LG1 BCAN TOR1AIP1 HJV ITGBL1 DMD ECHDC3 GCNT1 REG3A PXN CDHR2 IGFBPL1 KIF1C IFNLR1 MTDH CCL23 CCL11 B2M FCRLB NPTX1 APEX1 FABP9 SSC5D CCL25 SERPINC1 EIF4G1 TNFSF11 THBS2 LCN2 ADAMTSL2 PRTN3 PNLIPRP1 ABCA2 CEMIP2 MMP8 INHBB TPP1 GPA33 LAP3 MXRA8 MYH9 JAM3 SELL CST3 CD276 HYAL1 CFB OCLN ARSA EDA2R PTPRF LGALS9 FKBP4 HAVCR2 CD1C LBP TNFRSF14 FSTL3 MATN3 LAG3 CDH15 FUOM LMNB2 GIPC2 IL1R1 P4HB STAB2 IGFBP7 IGFBP4 SCGN AGRP MEP1A CYB5A FAM3C FAM20A LPL CCL19 DKK4 VCAM1 CTSL SPON1 NID2 GSN SFTPA2 CTHRC1 IL1RN ITPR1 CBLIF CD300E FSTL1 CNTN3 ACP5 FCN1 CXCL8 PHOSPHO1 GRN NGRN PTPRC EDN1 POLR2F REG4 MECR LILRA5 GIGYF2 PI16 PECAM1 ERBB2 ADAM9 HNMT QPCT PDGFC CEACAM1 PTS CLGN WFIKKN1 BACC1 GOLM2 C1orf56 MSR1 CFC1 RPL14 ATRAID CRLF1 FMNL1 GCHFR SMOC1 KRT5 GLB1 SF3B3 CPA2 SCAMP3 OBP2B TNFRSF4 SELE TNFSF13 ENTPD2 SMNDC1 MLN ECHS1 SIGLEC6 DAG1 VNN1 MILR1 CD38 IL18 PRSS8 EGLN1 IL13RA1 PVR REG1B CHGA GALNT10 MATN2 LGALS3BP EGFLAM KLK4 PDZK1 NBL1 RIDA RANBP1 RBP7 DDAH1 PRUNE2 ASAH1 SERPINF1 IGDCC4 GSTA1 CSF1 TXNRD1 TXNDC15 BTN3A2 ST6GAL1 NPC2 VSIG4 LILRB2 CRTAC1 TNFSF12 CA14 COL6A3 ITGA5 ATRN IQGAP2 MYL1 PLAUR ABL1 FAM3B GFRAL SIRPB1 TGFB1 IDO1 NPY CD248 CD40 PDGFB CCL15 SHISA5 RBFOX3 ZBTB17 FGL1 CTSZ MNDA SKAP1 ARSB LAMP2 RAB6A F7 OLR1 NOMO1 TNFRSF1B PSAP CLUL1 PBLD KLRD1 TNFSF14 S100P INSL5 GZMA VEGFA SSC4D AGR2 MZB1 AMY2A TLR3 DNER GBA1 LY6D PRAP1 TPR C2 EFCAB14 NECTIN2 HIP1R NIT2 LBR NOS3 PYY HPSE IL17RB CRELD2 IL1RAP GPD1 MYBPC1 GALNT5 NPL RNF149 PLB1 CLSTN3 DSG3 ACVRL1 FABP4 FBP1 STC1 IMMT DNPEP CCL20 WARS1 CD5 CALB2 DUT CALCA APLP1 CCL16 MSLN PGLYRP1 OMD AKR1C4 CPXM1 CSPG4 TCOF1 SIT1 PSPN
Column: 41467_2025_67510_MOESM12_ESM.xlsx-Figure_5b-Baseline-cardiometabolic_disease

Genes (80): IL1R1 CCL17 TNFSF13 ITGA11 COL6A3 IL22 TNFRSF12A IL1B CD27 IL6 TNFRSF6B TNFRSF10A FGFR2 OSM IL2RA PGF INHBB TGFB1 CCL21 FGF21 TGFA CXCL10 NPC2 CXCL9 TNFRSF13B CXCL17 CCL7 CCL20 EPO KITLG AREG TNFRSF1A CCL15 EGFR CXCL13 CSF3R EPHA2 GHR ANGPT2 OSMR CSF1R KIT CCL18 HGF CSF1 CCL3 COL4A1 PSAP IL4R RELT CHAD ACVRL1 EDA2R VEGFA FASLG TNF MET FGF23 ITGAV TGFBR2 IL18 IL18R1 TNFRSF11B IL10RB FAS IL33R TNFRSF10B TNFRSF9 CXCL16 CXCL8 RET IL1RN GDNF THBS2 CD14 GDF15 CCL22 IL15 IL19 VEGFB
Column: 41467_2025_67510_MOESM12_ESM.xlsx-Figure_S5a-Target-protein

Paper: PMC12824212
